Paper: PMC12597720
Gene lists read by software from the paper's tables and supplementary files (Rummagene). Names were converted to human gene symbols, whatever the organism studied; row order is not kept.

Column: fonc-15-1678681.nxml-Table_1-Molecule_protein
Genes (8): PKM, ALDOB, MAOA, NT5E, ENO1, HMGB2, SALL4, CENPU

Column: fonc-15-1678681.nxml-Table_3-Regulated_targets
Genes (13): SMAD4, CRYM, PFKFB2, G6PD, HK2, PKM, LDHA, MYC, LATS2, STAT3, ATP5IF1, PRKAA1, SLC2A1
